Paper: PMC11568758
Gene lists read by software from the paper's tables and supplementary files (Rummagene). Names were converted to human gene symbols, whatever the organism studied; row order is not kept.

Column: mmc2.xlsx-Table_S10-Table_S10_Trans_genes_by_presence_of_the_abdominal_obesity_risk_allele_of_rs10494217_in_males_from_the_RYSA_cohort_n_19; mmc2.xlsx-Table_S11-Table_S11_Trans_genes_by_presence_of_the_abdominal_obesity_risk_allele_of_rs10494217_in_females_from_the_RYSA_cohort_n_49
Genes (9): MREG, ASPH, PECR, NPY1R, CCDC3, KLB, C8orf34, PCDH7, BCL6
